Paper: PMC4749566
Source: Rummagene, which extracts columns of genes from supplementary tables. Genes are given as human symbols even where the study used another organism, and not in the table's order.

Column: elife-10365-supp4.xlsx-Sheet1-CFTR_Proteostasis_genes
Caption: proteostasis, we built a dataset of known F508del-CFTR proteostasis-relevant genes by assembling literature data (**Supplementary file 4**)  The proteostasis genes used for this study (related to Figure 1).DOI: http://dx.doi.org/10.7554/eLife.10365.022
Genes (62): PPIL2 EMC2 COPS5 TRIP12 DNAJC27 ESYT1 AHSA1 RNF5 HSPA8 DNAJB2 DNAJA3 MARCHF2 ATF6 FOXRED2 DNAJC7 BAG1 UBE3A PPID PRKN DNAJC10 NEDD4L TXNDC16 HGS STAM ERLEC1 SELENOS VCP NGLY1 UBE2J1 UBE4B DNAJC3 SIAH1 DERL1 CDC37 DNAJB12 UBE2N TSG101 SYVN1 STIP1 CALR AMFR PSMD2 MARCHF4 HDAC7 EDEM1 BCAP31 SQSTM1 UBAC2 EMC1 KRT18 VCPIP1 AUP1 DNAJA2 STUB1 HERPUD1 MDM2 UBE4A UBXN4 DNAJC5 UBE2D3 DNAJA1 DERL3

Column: elife-10365-supp4.xlsx-Sheet1-Unnamed_2; elife-10365-supp4.xlsx-Sheet2-Unnamed_4
Genes (39): EDN1 REG3A UVRAG NDUFAF5 SGK1 AQP3 TCP10L S100A8 CCK MCRIP2 PPARG DNAJC10 ELOB TRIM31 PRG2 CANX HSPB8 CCL2 UBXN1 TRNAU1AP AP2M1 TFG GORASP1 HSPA4 STAT1 PFDN2 HSPBP1 GAPDH DUSP3 BECN1 PRKCI UCHL1 USP10 CRYAB ANXA2 USP19 DYDC2 LGALS3 KYAT1

Column: elife-10365-supp4.xlsx-Sheet1-Unnamed_4
Genes (28): PPP2R1B APC IPO11 HSPA1A HSPA8 B3GNT9 SEPTIN6 SEPTIN11 HSPA6 PKD1 DTL DNAJA2 CSE1L CANX CFL1 BAG2 RCN1 HSPA2 AHSA1 HSP90AA1 ATP2A2 KIF5C PPP2CA IPO7 RACK1 PPP2R2A DNAJA1 KIF5B

Column: elife-10365-supp4.xlsx-Sheet1-Unnamed_5
Genes (282): CTCF STAM FOXRED2 TUBB3 HDAC6 DYNLL1 PPM1A CUX1 CLTC ITPR2 FOS FAF2 ADCY7 STUB1 TUBA8 RPN2 CTBP1 COPG1 PTPN11 KYAT1 KAT2B DNAJA1 TCP10L DNAJC10 GOPC UBE2I CANX UBA52 MDM2 SNAP23 RPN1 UGGT1 UBE3A MARCHF2 CDC37 MAPK12 USF2 NFKB1 BAG1 PRKAR2A RELA STIM1 IL10 DYNLRB2 TUBA1A KRT18 MAPK14 ITPR1 HSPA1A FOSL2 DYNC1I2 SEC23B DNAJC3 CRYAB DYDC2 DERL3 RAB5A ERN1 NEDD4L EDEM1 PPIB TRIP12 TUBB2B ITPR3 CCL4 DNAJA2 MAN1B1 UBXN4 NFKB2 AUP1 PRKACA HDAC7 NGLY1 COPA HSP90AB1 REG3A TUBB DAD1 SEC24C DNAJB6 PRPF19 RAB11A NHERF1 MARCHF4 TCF7L2 HSP90B1 PPID PSMA5 ELOB SEC31A NPLOC4 SAE1 RNF4 SQSTM1 UVRAG HGS FOSL1 ADCY6 ERLEC1 ORAI1 STXBP1 TRIM31 ADCY2 AMFR AHSA1 SELENOS HSP90AA1 UBE4A PRKAB1 RAB4B PSMA1 UBE4B PSMD2 DYNC1H1 HSPA1L AP2M1 CLTA PRG2 TRNAU1AP DNAJB2 EZR EIF2AK3 TUBA1B ESR1 HSPB1 PRKCE AP2S1 PLCB4 PDE4D CCL2 VPS25 COPZ2 FOSB COPE HDAC1 UBE2D3 CALR COPS5 GAPDH UBE2N PPP3CC CXCL8 ARCN1 COPB1 DYNC1LI1 STT3A ATP2A1 HSPA4 PSMA4 VCPIP1 DYNLRB1 HSPB8 SEC24A HSPA8 RELB STT3B JKAMP PRKAA1 SYVN1 UBAC2 CLTB TSG101 PRKAB2 PRKAR1B COPZ1 BCAP31 MCRIP2 CCK YY1 FAM8A1 SEC24D ADCY3 STAT1 HSPA6 VCP UCHL1 AQP3 PRKN HNF1A UBA1 ROCK2 NFATC1 USP19 SIAH1 STIP1 TUBB2A TFG EDN1 ESYT1 UBE2J1 BECN1 TXNDC16 DNAJA3 DERL1 PPP3CB UFD1 DNAJC7 STAM2 SEC13 PRKCI ATF2 NDUFAF5 PSMA7 PPP3CA RHOQ SENP1 PRKAR1A PPIL2 SEC24B CREB1 XBP1 NOX4 PSMB7 DYNLT3 HSPA14 LGALS3 PPM1F HERPUD1 ADCY5 RAB11FIP2 HACE1 PSMA2 UBE2D1 TUBB1 PRKACB SGK1 SAR1A DYNLL2 EMC2 AP2B1 HSPBP1 DNAJB12 PSMB3 EMC8 PPM1G SEC23A GORASP1 AP2A2 HSPA5 TUBA1C PDP1 HDAC4 DYNC1LI2 DNAJC5 RAB9A ATP2A2 PRKAR2B STX6 PPARG RNF5 ADCY9 PPM1B DNAJC27 ANXA2 DUSP3 PFDN2 PTGS2 TUBB4B COPG2 DNAJB1 STX1A MAPK11 JUN JUNB ADRB2 S100A8 UBXN1 PPTC7 EMC1 CHMP4B CEBPB TUBB6 ADCY4 FLNA ADCY1 SRF AP2A1 RAB7A FLNB ATF6 CRYAA PRKAG1

Column: elife-10365-supp4.xlsx-Sheet2-CFTR_Proteostasis_Network_genes
Genes (39): DNAJC27 HGS DERL1 AUP1 FOXRED2 MDM2 ERLEC1 HDAC7 DERL3 EDEM1 SELENOS VCP TXNDC16 NEDD4L DNAJC5 ATF6 BAG1 CDC37 EMC1 NGLY1 DNAJC7 DNAJB2 DNAJA1 UBAC2 UBXN4 DNAJC3 PSMD2 DNAJC10 CALR DNAJA3 HERPUD1 ESYT1 VCPIP1 KRT18 DNAJA2 EMC2 DNAJB12 SQSTM1 HSPA8

Column: elife-10365-supp4.xlsx-Sheet2-Unnamed_2
Genes (21): SYVN1 STIP1 UBE2N PPID PPIL2 AMFR TRIP12 UBE2D3 BCAP31 COPS5 SIAH1 UBE2J1 TSG101 STUB1 PRKN UBE4A RNF5 UBE3A STAM UBE4B AHSA1

Column: elife-10365-supp6.xlsx-Sheet1-siRNAs_used_in_the_study
Caption: JNKi IX and JNKi XI (Merck Millipore, Germany), oxozeaenol (Tocris Bioscience, UK), siRNAs (see **Supplementary file 6**)  The siRNAs used in this study (related to Figure 2).DOI: http://dx.doi.org/10.7554/eLife.10365.024
Genes (110): DNAJC2 STAG2 SART1 RGS19 PDE3A CALM2 SPRR1A ITPR3 AKAP1 PXN CALML3 ONECUT1 ZC3H3 CALM3 IVL AKAP8 PRP4K WTAP MKI67 MAPK6 CTDSP1 AKT2 FLNB NOL3 SENP6 EHD1 FBXO7 AKT1 NUP50 LMNB1 CAMK1 MITF S100A7 NFKB2 CSNK2A2 DGCR8 PDGFRB RBM7 MED13 MED1 PRPF8 ITPR1 PATZ1 KIF20A CYCS TLR4 ASB8 VHL KRT34 RAC3 FGFBP1 RELB OSMR CSNK2B TEP1 MAPK15 ALPK1 CAMKK2 BIN2 DHX38 CYC1 PIK3CD CALM1 GTSE1 MAPK3 PDE11A TOP3A CENPA AKT3 DSN1 MAPK7 PROKR1 MAL CENPE CALML5 RNF215 UBOX5 PLPP3 PROKR2 FARSA TP53 CDC42 GSK3B GEMIN4 ERBB4 CALML6 SCO2 SHC3 ELAVL1 PIK3CA MIS18BP1 TROAP ZAP70 BRAF DCLK1 NFKB1 MAPK1 DICER1 CD2BP2 PDGFRA EXOSC4 HNF4A SPRR3 SPRR1B YWHAH RELA ITPR2 RAC2 RAC1 WDR6

Column: elife-10365-supp5.xlsx-Sheet1-CORE_genes_with_known_roles_in_proteostasis_and_regulation
Caption: A search proteostasis components among CORE genes retrieved 48 folding/degradation and 24 transport-machinery components (**Supplementary file 5**)  The regulatory and proteostasis genes present in the CORE genes list (related to Figure 1).DOI: http://dx.doi.org/10.7554/eLife.10365.023
Genes (13): DNAJC2 RIC3 HSPA4 MITF FAS SCO2 BANK1 DNAJA1 FGFBP1 C1GALT1C1 PPIE BBS12 PPIL6

Column: elife-10365-supp5.xlsx-Sheet1-Unnamed_1
Genes (34): MARCKS KBTBD2 ZBTB26 RNF215 SHPRH TRIM22 DTX4 KLHL24 IBTK SPATA18 LMO7 ASB8 BACH2 KCND2 PPT1 BCL6 KBTBD3 ZFAND6 USP25 UBOX5 FBXO7 CUL3 SEL1L SENP6 CDC73 BACH1 VHL PATZ1 LNX1 IVNS1ABP ZBTB38 ERLIN2 CAND1 UBE2D1

Column: elife-10365-supp5.xlsx-Sheet1-Unnamed_2
Genes (24): BBS2 TRAK2 MAL EHD1 TUB ATG5 GABARAPL2 BIN2 AHI1 ARFGAP3 YIPF5 STON1 HOOK1 MIA3 TFRC MYO6 MMP13 FNBP1L BET1 SNX16 WASHC4 LRP1B PPT1 STX11

Column: elife-10365-supp5.xlsx-Sheet1-Unnamed_3
Genes (24): PIK3C2G MAP3K11 ZAP70 NEK1 ACP3 CAMKK2 GK STK31 ERBB4 CLK1 PDK4 FASTKD1 PFKFB2 AKAP1 ALPK1 DCLK1 TTC33 PRP4K STK38L PIK3C3 AKAP8 MARCKS AKAP9 INPP5D

Column: elife-10365-supp5.xlsx-Sheet1-Unnamed_4
Genes (6): PPP1CB PPP6C PPM1D PTPRR PTPN4 PLPP3

Column: elife-10365-supp3.xlsx-Sheet1-CORE_genes_obtained_by_FIT_analysis
Caption: analysis of the gene signatures resulted in 219 downregulated and 402 upregulated CORE genes (**Supplementary file 3**)  The CORE genes obtained using the FIT analysis and list of genes selected for experimental validation (related to Figures 1 and 2).DOI: http://dx.doi.org/10.7554/eLife.10365.021
Genes (372): ARRDC3 EP300 RBBP4 HS3ST5 TIGD7 KLF12 RBMXL1 TP53INP1 BCL6 MBD2 KCNJ2 TBX20 ZSCAN31 SMIM14 TMEM39A EVI5 ETV7 PCDH7 ZBTB26 GABARAPL2 CYP4B1 KCNMB4 UST FANCM SYNPO2 YIPF5 TMEM263 ACP3 PPM1D TRIM22 ABCG1 STEAP4 ZNF483 CYBRD1 SPATA6L STK31 NBR1 PDK4 PBX1 PFKFB2 HS2ST1 ZNF577 KBTBD3 PABIR3 AUH ZNF606 WDR17 CEP15 PHC3 CRNKL1 BLNK MARCKS FASTKD1 ARMCX1 NPNT MRPL50 ELF2 CFAP263 LRP1B NUP62CL PPIE DPY19L2 GBP2 ADGRF1 LZTFL1 YPEL5 CLIC4 SIRT4 DSC3 SEPSECS MYO6 LNX1 PLEKHA7 LAMTOR3 AFDN CCDC126 N4BP2L1 WNT8B SEC62 THAP2 LCA5 TMEM123 SLC35A1 ZBED5 CCDC148 STIM2 SPATA19 LUC7L3 BACH2 CPEB3 PTPN4 BDH2 SPDYE5 MRE11 PPP6C BKGD SRSF1 ZNF230 TLL1 MME MMP7 PCMTD1 SHPRH RAPGEF5 LAPTM4A MCEE ENTPD4 PIK3C3 ARMCX3 NEK1 SLC60A1 PCDHB10 ITIH5 FAM47E KDM3A SPART MEX3B KAT6B IBTK EIF3H TMEM59 DNAI4 KCND2 RRM2B SDR16C5 ZC3H11A ECT2 ARFGAP3 PARPBP KMT5B PCMTD2 SLC11A2 OPRK1 SLFN12 SCAF8 HOOK1 SYNE3 CUL3 SNX16 STX11 PTPRR TVP23B PXDNL RFPL2 RAD21 PAIP2B IGFL2 SAT1 SLC35G1 PSD2 TMEM237 ZNF586 ZNF613 ATP7A LRATD1 XRN1 ACYP1 TTC23L PLRG1 ITFG1 ARID5B CTDSP2 PAPOLG LGR6 HBP1 IFIH1 PDCD2 FSIP1 NIPBL CNGA1 ANXA4 LPIN2 PRP4K DIDO1 SPTSSA ZNF233 CIITA VTCN1 CDC73 ZNF525 ADAM28 USP25 CXCL10 PAIP2 METTL25 BBS2 LGALS8 COL21A1 ABCA12 SLC19A2 ZNF214 AK9 MLF1 LHX9 CEACAM1 WASHC4 IVNS1ABP SOS2 RIC3 MCM9 CLDN16 HACD4 TMEM18 ZNF850 PIK3C2G CEP44 SPATA18 C1GALT1C1 BCL2L11 PPIL6 GAREM1 ETV1 TMEM86A CDC37L1 AKAP9 GNPTAB COL20A1 ZBTB38 ZNF10 REV3L CLK1 FAM171B GASK1B ANKRA2 JRKL TNNT2 PITX2 TLR1 KYNU SMPDL3A MIA3 CAND1 SLC1A3 TSPAN6 IL20RA YPEL1 RB1 IMMP2L CHD7 NUDCD1 ZFPM2 SPDYE1 SEL1L ZNF780A KTN1 ATOSA ZNF449 IFT70A SLAIN2 FOXO1 DNAJA1 TRAK2 CISD2 PPP1CB ATP6V1C2 MMP13 GSE1 CCDC57 QPCT OXGR1 AMOT PDE4D HNRNPR AHI1 ZNF649 ATG5 EIF4E CLIC5 PIWIL4 NLGN4X G3BP2 SMARCA5 EPM2AIP1 LMO7 ERLIN2 OR2L13 GNA13 CCDC121 PAFAH1B1 PDE5A MXRA5 BAZ2A KIF1B TMEM242 HSPA4 RIPOR2 WDR19 APMAP RBAK BTBD8 SLC25A27 MBD5 CCPG1 FAS YPEL2 FAM131B TTC33 MAFB STK38L CH25H IGIP KL TSPAN12 STON1 KBTBD2 TNFRSF11A H2AJ DRAM2 ARAP2 UBE2D1 MAT2B ZNF546 FIP1L1 ETV5 RAPGEF2 ALOX5 CD109 ZFAND6 PDGFD RFX3 TFRC PXYLP1 ZNF404 BRWD1 BBS12 RASEF ZNF571 GNAQ WDR33 SLFN13 N4BP2L2 INTU TLR6 BET1 BACH1 GK DTX4 TMT1A CCNT2 SLC15A2 CLCA2 BANK1 TSPAN2 PLSCR4 HPSE TLR3 DUOX2 PDE4B FRAS1 GRAMD1C TET2 NR1D2 SLC16A7 TMEM230 PPT1 ZNF184 KLHL24 FNBP1L EFCAB7 KATNAL2 SERTAD4 SGSM1 ZNF217 TMEM106B C1D GTF2I ALKAL1 INPP5D CARF LGALS3 TUB RALGPS1

Column: elife-10365-supp3.xlsx-Sheet1-Unnamed_1
Genes (105): CAPN6 HLA-DRB4 NUDT22 ZAP70 S100A2 IVL POLR3D INO80B EFHD2 SACK1A NPRL3 TEP1 VPS13D SLC22A3 HNF4G MDGA1 S100A7 CLDN17 PDE11A EHD1 DNALI1 LRRC31 ZFP36L2 MATN2 OSMR TMPRSS15 FGFBP1 BASP1 ARHGEF25 SPRR1B SOSTDC1 REG1B VNN1 SPRR1A FCRL4 CTSC GSC ALPK1 BMERB1 FUT6 DLL3 CISD3 MUCL3 MITF GJC3 LCN15 MAL CIMAP1D SPRR3 EPB41L4A UBOX5 PIF1 SHC3 FOXK1 RNF215 NOG VHL TMT1A DCD ILDR1 PALMD ATP13A4 FAM131C CYRIB SULT1C2 IL25 RAX2 ONECUT1 KRT34 GNB4 LAIR1 ABCG5 DCLK1 CRCT1 CCDC177 TLN2 GRIN2B HYDIN PLIN5 ADAMTS19 FERMT1 PDZD7 MBL2 PDE3A SLC47A1 BIN2 ADAMTS9 PCP4 FANCD2 GYG2 FLNB ERBB4 RGL3 METTL21A TECRL ATN1 LIMS3 OR8J1 MRPL24 EVI2B SAGE1 RFLNB COL14A1 TCTN1 PXN

Column: elife-10365-supp3.xlsx-Sheet1-Unnamed_2
Genes (101): XYLT2 GPRC5C SLC4A1AP VPS72 COIL FAM111A ZCCHC10 MKI67 JRK CCDC59 PAQR4 HYAL3 NOL3 RAB17 SETDB1 ORC1 TROAP MSANTD2 CHPF2 WBP1L CENPE TAX1BP3 NUP50 TOP3A RBM7 AKAP8 PDCD6 FAM120A MIS18BP1 MYB COMMD9 CD2BP2 SLC25A6 DSN1 FARSA CTDSP1 DGCR8 COMMD4 KIF20A WTAP STAG2 MAP3K11 METTL3 DHX30 SH2B1 DICER1 PLPP3 SCO2 ASB8 MED1 ENDOG GPATCH1 MED13 YWHAH RABIF WDR6 TMEM121 TBC1D13 EXOSC4 CAMKK2 GLT8D1 AKAP1 ARID1A GTF3C4 NR2F2 UNKL DNAJC2 MEPCE DHX38 SAP30L CENPA LMF1 MRFAP1L1 MZT2B FBXO7 EHMT2 GEMIN4 LMNB1 ZNF443 SART1 ZC3H3 GTSE1 MIEF1 TDP1 WDR74 PRP4K GNPTAB SAFB MPPE1 FOSL1 GATAD1 NCAPH2 RGS19 HPS4 TMEM115 SNAPC4 SENP6 HMGXB4 ANKLE2 PRPF8 PATZ1

Column: elife-10365-supp3.xlsx-Sheet1-Unnamed_3
Genes (108): AKAP1 TLR4 PIK3CG RELA SART1 MAL ZC3H3 CAMKK2 DSN1 NOL3 LMNB1 HNF4A CSNK2A2 FGFBP1 PDGFRB BIN2 CENPE CYCS WTAP PRP4K GEMIN4 KRT34 PDGFRA MAP2K6 KDR YWHAH DNAJC2 MAP2K2 OSMR CSNK2B DGCR8 NFKB2 TOP3A ONECUT1 PIK3CA AKT3 FLNB DCLK1 SPRR1A DHX38 MIS18BP1 CD2BP2 VHL CSNK2A1 MAPK6 GTSE1 FBXO7 EHD1 MAPK15 FLT4 PIK3CD EXOSC4 MAPK3 MAP3K11 AKT1 CENPA ELAVL1 ALPK1 PIK3CB NFKB1 CYC1 PRPF8 MKI67 RELB CTDSP1 SPRR3 SHC3 ERBB4 TEP1 MED13 MAPK7 DICER1 S100A7 MAP2K7 AKT2 PXN MITF FLT1 PLPP3 MAP2K4 MAP2K3 TP53 MAP2K1 PDE11A PATZ1 FARSA RNF215 UBOX5 PROKR2 PDE3A KIF20A PROKR1 MAP2K5 STAG2 ZAP70 RBM7 AKAP8 MED1 ASB8 WDR6 RGS19 IVL SCO2 SPRR1B MAPK1 SENP6 NUP50 TROAP
